Paper: PMC9581606
Gene lists read by software from the paper's tables and supplementary files (Rummagene). Names were converted to human gene symbols, whatever the organism studied; row order is not kept.

Column: 9261339.f1.docx-0-Gene_Symbol
Caption: Supplementary Table 1: the list of 21 connexin genes  Click here for additional data file
Genes (21): GJA1, GJA10, GJA3, GJA4, GJA5, GJA8, GJA9, GJB1, GJB2, GJB3, GJB4, GJB5, GJB6, GJB7, GJC1, GJC2, GJC3, GJD2, GJD3, GJD4, GJE1
